Source: Rummagene, which extracts columns of genes from supplementary tables. Genes are given as human symbols even where the study used another organism, and not in the table's order.

Genes (32): GPX4, CASP4, TIRAP, NLRP6, CASP6, PJVK, AIM2, SCAF11, NLRP7, TNF, CASP9, NLRP2, PLCG1, NLRC4, GZMB, CASP3, GSDME, GSDMD, NLRP1, NOD1, CASP8, CASP1, GZMA, GSDMA, ELANE, GSDMB, NOD2, PRKACA, PYCARD, CASP5, NLRP3, GSDMC
Column: Table_2.xlsx-Sheet1-Pyroptosis-related_genes
Caption: unsupervised clustering algorithm to classify patients based on the expression profiles of 32 PRGs (**Table S2**)  Click here for additional data file

Genes (229): LRP8, S100A4, PIGC, SERPINB6, ADM, TALDO1, CD3E, FASLG, ZC3H11A, TPM2, ANXA5, CXCL5, STK39, TLE3, GPD1L, CPB2, NFKBIE, NUP62, ASPH, TSPO, SWAP70, PHLDA2, MEF2C, CD300C, S100A3, LOXL2, RGS10, PFKP, NPC2, GNL2, EWSR1, DDIT4, KLRD1, TCN2, CRHBP, IFNGR2, EPB41L2, LIMK1, ETV5, SLC6A6, FSCN1, PROCR, PLEKHB2, RRAS, COMP, IL2RB, ADA, DYNLT1, CAP1, VNN2, LAMA4, ITK, MICAL1, EHD1, CTSC, CYBA, YBX1, TAGLN2, GZMA, SORD, GAS1, PRKCQ, APOBEC3G, HLA-DOB, CBFA2T3, SLC38A3, YWHAH, S100A11, SLC4A7, MFGE8, ABCC1, CXCL6, PFKFB3, ROM1, KLRB1, LGALS1, TGFB1, S100B, DUSP6, RIN1, PDLIM7, LMO2, RCBTB2, ZKSCAN1, CASP1, FLT3, EGR2, HSD17B8, BTN3A3, PSAP, ARPC2, FBLN2, RGS2, BPHL, SMOX, ATP6V0B, SFXN3, CD58, MMP9, TCIRG1, PCSK5, FLI1, SYNPO, GYG1, EPS15, SNRPE, ALDH5A1, PRKCH, BCAT1, MAP3K5, CFP, ALDOA, CTNNA1, TAX1BP3, GABBR2, S100A9, FYN, C7, SCRN1, ACTN1, UPP1, NELL2, TEK, CD48, LHFPL2, SLC20A1, IL15RA, PPIH, GLO1, BACE2, LILRB1, TMC6, CCR7, JAK1, TRIM22, GTF2E2, RAP1GAP, BCL7A, RBM8A, LMO4, CD68, SERPINE1, CD5L, GNPDA1, CAPG, HSPA6, ECHS1, ATP1B3, LDB2, RGS1, FABP3, ACTR1A, SNX7, C1R, TMT1A, HOMER3, SF3A3, LAIR1, WSB1, DBN1, MTHFD2, ANXA2, LILRB4, CBFB, TMSB10, SLC2A1, LAMB1, P2RY6, AKR1B1, CDR2L, CYLD, EPHX1, LDHA, SPP1, MTA2, SLC1A5, PTGS1, G6PD, SORT1, ERP29, PTPRB, EXT1, CCL20, MMP12, GPX2, TRAF3IP3, LGALS3, MS4A1, RAB32, IMPDH1, DUSP5, SMAD1, CCL19, DAB2, G6PC1, RAB31, KDELR3, PHF21A, EHMT2, HMOX1, WDR1, RHOC, GIMAP5, SLC16A3, SELL, SELP, TXNRD1, ENO2, IER3, GPM6A, OTUD4, CD79A, MAFF, PLAUR, MARCKS, EFNB1, TNFRSF14, ICAM1, STC2, DHODH, CHAD, GPR171, DPT, FZD7, IGSF3, SAMHD1, ACP5, PPT1, CD1E
Column: Table_3.xlsx-Sheet1-Prognostic_DEGs
Caption: (Figure 3A). Next, we screened 229 prognostic DEGs via univariate Cox regression analysis (P<0.05, **Table S3**)  Click here for additional data file

Paper: PMC9365940
